Gene lists read by software from the paper's tables and supplementary files (Rummagene). Names were converted to human gene symbols, whatever the organism studied; row order is not kept.

Genes (8): CCL2, CCL3, CCL4, CXCL10, ICAM1, LTF, SELE, SELP
Column: MI2020-3590389.nxml--Unnamed_0
Caption: significant inverse associations between adhesion molecules or chemokines and parameters of cardiovascular autonomic dysfunction (**Table 3**)  Regression analyses of chemokines, adhesion molecules, and neurocardiac measuresCXCL10SDNNSDANNSDNNiRMSSDVLFLFHFCCL2CCL3CCL4E-selectinP-selectinICAM-1

Paper: PMC7450314
